Paper: PMC2704957
Source: Rummagene, which extracts columns of genes from supplementary tables. Genes are given as human symbols even where the study used another organism, and not in the table's order.

Column: pone.0006138.s004.xls-tophits_add_meta_TRU_Bright_QT-Unnamed_6
Caption: shows the results by cohort of the most significant SNP for each associated region, **Table S1**  All SNPs with p<10–6 for the additive model from the meta-analysis of the TwinsUK, BRIGHT and DCCT/EDIC cohorts.(0.05 MB XLS)  Click here for additional data file
Genes (5): BMP2, GRIK1, NBEA, NOS1AP, SLC35F1
